Gene lists read by software from the paper's tables and supplementary files (Rummagene). Names were converted to human gene symbols, whatever the organism studied; row order is not kept.

Genes (2103): A1BG, AADAT, AAK1, AARS2, AASDH, AATF, ABCA10, ABCA13, ABCB1, ABCF1, ABHD13, ABHD17A, ABI3, ABL1, ACAA1, ACAD10, ACADVL, ACAP1, ACAP3, ACBD3, ACD, ACER3, ACOX2, ACOX3, ACP3, ACSL4, ACSL5, ACSS2, ACTB, ACTL8, ADAM11, ADAM19, ADAM33, ADAM9, ADAMTS2, ADAMTS20, ADAMTS7, ADAP2, ADARB2, ADAT1, ADD3, ADGRB2, ADGRG1, ADGRG5, ADGRL1, ADGRV1, ADORA2A, ADORA3, ADRB2, ADSS2, AFF4, AGFG1, AGFG2, AGPAT2, AGTPBP1, AHDC1, AIF1, AKAP1, AKAP12, AKNA, AKR1A1, AKT1, AKT2, AKTIP, ALCAM, ALDH1L2, ALDH2, ALG1, ALG13, ALMS1, ALOX15B, ALPK1, AMBRA1, AMDHD1, AMER1, AMOTL1, ANAPC13, ANAPC16, ANAPC2, ANG, ANKRA2, ANKRD11, ANKRD12, ANKRD17, ANKS6, ANKZF1, ANO1, ANO10, ANXA3, ANXA4, AP2A2, AP2B1, AP3B1, AP3D1, AP3M2, AP5Z1, APBA3, APC2, APH1B, APLF, APOBEC3D, APOBEC3G, APOC1, APOL3, APOL4, ARAF, ARF6, ARFGAP2, ARG1, ARHGAP1, ARHGAP10, ARHGAP24, ARHGAP33, ARHGAP35, ARHGEF1, ARHGEF17, ARHGEF2, ARHGEF3, ARHGEF6, ARID1A, ARID3A, ARL1, ARL4A, ARL4C, ARSG, ARVCF, ARX, ASAH1, ASB8, ASCC1, ASGR2, ASPH, ATAD1, ATCAY, ATF4, ATF7IP, ATG10, ATG13, ATG16L1, ATG4B, ATG4D, ATL1, ATM, ATP10A, ATP10D, ATP11B, ATP1A3, ATP1A4, ATP2B4, ATP2C2, ATP5MC3, ATP6AP1, ATP6V1A, ATP6V1H, ATP8B4, ATXN3, ATXN7L2, AUTS2, AXIN1, AZIN1, AZU1, B2M, B3GAT1, B3GAT3, B4GALT7, BAALC, BACE1, BAG3, BAG6, BAIAP2L2, BAIAP3, BAP1, BAX, BCAS3, BCAT1, BCKDK, BCL11B, BCL2A1, BCL9L, BCR, BDP1, BEX1, BEX5, BICRAL, BIN2, BIRC6, BLOC1S6, BLTP3B, BLVRA, BMF, BMI1, BMP8B, BMPR1A, BNC2, BNIP2, BOD1L1, BOLA1, BPI, BRD2, BRD3, BRF2, BSCL2, BTF3L4, BTLA, BTN3A1, BTN3A2, BTN3A3, C11orf65, C12orf42, C14orf93, C16orf54, C16orf78, C19orf38, C1orf162, C1orf174, C1orf21, C1orf52, C21orf58, C2CD2, C2CD3, C2orf68, C2orf69, C4orf33, C6orf89, C9orf72, CA4, CA5B, CA6, CAB39, CABIN1, CABLES1, CACNA2D2, CACNB1, CALCRL, CALM1, CALM2, CALM3, CALML4, CAMK2N1, CAMP, CAPN15, CAPN7, CAPZA1, CAPZA2, CAPZB, CARD11, CARD19, CASKIN2, CASP2, CASQ1, CASS4, CATSPER4, CBX1, CBX4, CBY1, CC2D1B, CCDC112, CCDC127, CCDC138, CCDC174, CCDC24, CCDC28B, CCDC42, CCDC50, CCDC59, CCDC6, CCDC71, CCDC85C, CCDC88A, CCL4, CCL5, CCND3, CCNG2, CCNI, CCPG1, CCR10, CCR2, CD160, CD163, CD177, CD1D, CD2, CD24, CD247, CD302, CD36, CD3E, CD40LG, CD46, CD47, CD5, CD55, CD58, CD6, CD81, CD93, CD96, CD99, CD99L2, CDA, CDC25B, CDC26, CDC40, CDC42, CDC42EP3, CDC50A, CDK10, CDK11B, CDK12, CDK14, CDK6, CDK9, CDPF1, CDR2, CEACAM6, CEACAM7, CEACAM8, CEBPA, CEBPG, CENPL, CEP126, CEP164, CEP170, CEP250, CEP83, CEP85, CES4A, CFAP65, CFL1, CFTR, CGB1, CHD3, CHD6, CHD8, CHD9, CHI3L2, CHIT1, CHKA, CHML, CHMP1A, CHMP7, CHPF2, CHST12, CHST9, CHTF8, CHTOP, CHURC1, CIAO2A, CISD3, CITED4, CIZ1, CKAP4, CLASP1, CLDN7, CLDND2, CLEC12A, CLEC2D, CLEC3B, CLEC4D, CLIC4, CLK3, CLMN, CLN3, CLN5, CLSTN1, CMKLR1, CMTM4, CMTM8, CMTR2, CNEP1R1, CNIH4, CNNM2, CNOT3, CNOT6L, CNTN3, COA7, COASY, COG2, COG6, COG7, COL14A1, COL17A1, COL1A2, COL8A2, COLGALT2, COLQ, COMMD10, COMMD3, COMMD6, COPA, COPS7A, COPS7B, COQ7, CORO1A, CORO1C, COX5B, COX7A2L, COX7C, COXFA4, CPA3, CPLANE1, CPLANE2, CPM, CPNE3, CPNE8, CPT1A, CPVL, CR1, CRACR2A, CRADD, CREB3L3, CREBBP, CREG1, CRHBP, CRISP2, CRISPLD2, CRLF2, CRLS1, CRP, CRTC3, CRYBG3, CRYGD, CSGALNACT2, CSKMT, CSNK1A1, CSNK1E, CSPP1, CST7, CSTA, CTBP1, CTCF, CTDNEP1, CTDP1, CTDSP1, CTH, CTNNB1, CTSB, CTSC, CTSG, CTSL, CTSW, CTTNBP2NL, CX3CR1, CXCL2, CXorf38, CXorf65, CYB5R4, CYBA, CYBRD1, CYCS, CYFIP1, CYP1B1, CYP2U1, CYP51A1, CYRIA, CYSLTR1, CYTH2, DAAM2, DAG1, DAOA, DAXX, DBT, DCAF11, DCAF4L2, DCAF7, DCAKD, DCANP1, DCLRE1C, DCP1B, DCTN4, DCUN1D1, DDC, DDIT4, DDOST, DDT, DDX24, DEF6, DEFA1, DEFA3, DEFA4, DEFA6, DENND10, DENND1C, DENND2C, DENND2D, DEPDC5, DEUP1, DGKZ, DHRS3, DHTKD1, DHX30, DHX38, DIAPH1, DIDO1, DLG3, DLG5, DLL1, DMAC1, DMD, DMTN, DNAAF8, DNAH3, DNAJB1, DNAJB2, DNAJB9, DNMT3A, DOCK7, DOCK8, DOK3, DPH7, DPM2, DPPA2, DPY19L1, DPY19L3, DPYD, DQX1, DRAM1, DRAM2, DRAP1, DRC1, DTNB, DTWD1, DTWD2, DUSP16, DUSP6, DXO, DYNC1LI2, DYNLRB1, DYRK2, DZIP3, EAF1, EBI3, ECHDC3, EDC3, EDC4, EDEM3, EDIL3, EEA1, EEF1A1, EEF1D, EFNB1, EFNB3, EHBP1, EHMT1, EHMT2, EIF1, EIF1AX, EIF2AK1, EIF2B5, EIF2S3, EIF4B, EIF4G3, EIF5, ELANE, ELAVL3, ELK1, EML2, EMP1, EMSY, ENKUR, EOMES, EP300, EPHA6, EPHA7, EPHB2, EPHX4, EPS15L1, ERBB2, ERG, ERGIC1, ERGIC2, ERICH1, ERICH3, ERLIN2, ESS2, ETFA, ETFRF1, ETV3, EVA1C, EVI2A, EVI5, EVL, EXOC6, EXOSC10, EXOSC5, EXOSC6, F12, F5, FABP4, FAF2, FAM193A, FAM199X, FAM204A, FAM20A, FAM20C, FAM221A, FAM222B, FAM228A, FAM234B, FAM3A, FAM78A, FAM90A1, FAR1, FASLG, FASTKD1, FBF1, FBN2, FBP1, FBXL12, FBXL8, FBXO11, FBXO17, FBXO22, FBXO42, FBXW4, FCER1A, FCN1, FEM1B, FEZ1, FGA, FGD6, FGFBP2, FGFBP3, FGFR2, FICD, FIZ1, FKBP1A, FKBP5, FKBP7, FLI1, FLNA, FLT3, FLT3LG, FMNL3, FMR1, FMR1NB, FN1, FNIP2, FOXA1, FOXB1, FOXD2, FOXP4, FPGT, FPR3, FRMD5, FSTL3, FUS, FUT6, FXR2, FXYD2, FXYD4, FYB2, FZD1, FZD6, G3BP1, GAB1, GAB3, GABBR2, GALNT15, GALNT4, GALNT7, GAPVD1, GARIN5A, GAS6, GASK1B, GATA3, GATAD2A, GATD1, GBE1, GCOM1, GDF2, GEN1, GET1, GFOD1, GFRA3, GFRA4, GGA2, GGCX, GHSR, GIGYF1, GIMAP4, GIMAP5, GIMAP8, GINM1, GIPC1, GJB1, GJD3, GLCE, GLG1, GLIPR1L1, GLS, GLYR1, GMCL1, GMEB1, GMFB, GMFG, GNA12, GNB4, GNL3L, GNPTAB, GOLGA3, GON4L, GPAT4, GPATCH1, GPER1, GPKOW, GPNMB, GPR160, GPR20, GPR25, GPR3, GPRASP3, GPRC5C, GPX8, GRAMD1C, GRAMD2A, GRAP2, GRB10, GRHL2, GRK3, GSDMB, GSKIP, GSTK1, GSTM3, GTF2IRD2, GTF3C1, GTPBP3, GZMH, GZMM, H1-10, H2AC6, HADHB, HBA1, HBA2, HBQ1, HCCS, HDAC1, HDAC6, HDAC7, HDDC3, HDIP1, HDLBP, HEATR5A, HEATR9, HEBP2, HELB, HELZ, HEMK1, HERC2, HERC6, HES1, HEXB, HGD, HGF, HGH1, HGS, HINFP, HIPK1, HIVEP3, HK2, HK3, HM13, HMGB4, HMOX1, HMOX2, HNMT, HNRNPA0, HNRNPF, HNRNPK, HNRNPUL1, HOOK3, HOXA9, HOXB4, HOXB6, HP, HPR, HPS3, HRH3, HSBP1, HSD17B4, HSD17B8, HSDL2, HSP90B1, HSPA8, HSPBAP1, HTR7, HTRA3, HTT, HYI, HYOU1, ICA1, ID1, IDH1, IDO1, IFI27L2, IFI6, IFNGR1, IFT172, IFT20, IFT54, IFT57, IFT81, IFTAP, IGF1, IGFBP2, IGFBP4, IGHMBP2, IGK, IGL, IK, IKBKE, IKZF1, IKZF2, IL10, IL10RA, IL12RB1, IL15, IL17C, IL18, IL18BP, IL1R1, IL1R2, IL1RAPL1, IL21R, IL23A, IL27RA, IL2RB, IL2RG, IL4, ILDR1, IMPA1, IMPA2, INHBA, INHBC, INKA1, INO80E, INPP5B, INSIG2, INSL3, INSR, INTS11, INTS9, IP6K2, IQGAP1, IRAK3, IRF3, IRS2, ITGA10, ITGA3, ITGA9, ITGAL, ITK, ITPRIPL2, ITSN1, JADE2, JAGN1, JAK3, JAKMIP2, JDP2, JRKL, JUN, KANSL1, KANSL3, KAT2B, KAT6B, KAT7, KATNAL1, KATNB1, KAZALD1, KBTBD4, KCNE1, KCNK10, KCNK13, KCTD10, KCTD12, KCTD20, KCTD21, KCTD3, KCTD6, KDELR1, KDM5C, KDM8, KHDC4, KHDRBS1, KIAA0232, KIAA2013, KIF13A, KIF19, KIF21B, KIF3B, KIFC3, KIT, KITLG, KLC1, KLC4, KLF10, KLF11, KLF4, KLHDC9, KLHL2, KLHL25, KLHL3, KLHL34, KLHL8, KLRD1, KLRG1, KMT2A, KPNA6, KRAS, KRR1, KRT5, KRT81, KRT9, KRTAP4-1, KSR1, KYNU, L1TD1, LACC1, LAMC1, LAMTOR3, LAMTOR5, LAT, LAX1, LBH, LCAT, LCK, LCN2, LDLRAD4, LDLRAP1, LEMD2, LGALS3, LGALS4, LGI4, LGR6, LILRA3, LILRA5, LINGO2, LIPA, LLGL2, LMAN2, LONRF1, LOXL1, LPA, LPCAT1, LPGAT1, LPIN3, LPL, LPXN, LRFN2, LRFN3, LRIG3, LRPAP1, LRRC27, LRRC3, LRRC3B, LRRC46, LRRC57, LRRC61, LRRC8A, LRRC8B, LRRFIP1, LRRN1, LSG1, LSM14A, LTA4H, LTAP1, LTBP4, LTF, LTO1, LY86, LYPLAL1, LYRM7, LYSMD4, LZTS2, M6PR, MACC1, MACF1, MACIR, MAFB, MAFG, MAGEA11, MAGEF1, MAN1A2, MAN2B2, MANBAL, MANEA, MAP2K4, MAP3K10, MAP4K2, MAP4K5, MAP7, MAP7D1, MAP7D2, MAP9, MAPKAPK2, MAPRE2, MAT2A, MATK, MAZ, MBD1, MBD2, MBNL1, MBTPS1, MCEMP1, MED12, MED15, MED19, MED21, MED30, MEMO1, MERTK, MEST, METTL8, MFSD1, MGST1, MGST2, MICALL1, MINDY2, MIP, MIXL1, MKNK2, MLC1, MLLT6, MLXIPL, MLYCD, MMP19, MMP23B, MMP8, MMP9, MMRN2, MN1, MNX1, MOB1B, MON1B, MORC2, MOSPD1, MOSPD2, MPEG1, MPO, MPP7, MPRIP, MPST, MPV17L, MRM1, MRO, MRPL14, MRPL17, MRPL49, MRPS18B, MS4A14, MS4A3, MS4A4A, MS4A6A, MS4A7, MSN, MSR1, MSX1, MTAP, MTARC1, MTCP1, MTERF1, MTFR1L, MTHFS, MTMR10, MTMR11, MTMR2, MTMR6, MYB, MYBL1, MYL4, MYL6, MYO10, MYO1C, MYO5C, MYO7A, MYO9A, MZT2B, NAA60, NACC1, NAIF1, NAPG, NAV1, NAV2, NCBP3, NCDN, NCEH1, NCOA3, NCOA5, NCOR1, NCR1, NCR3, NDFIP1, NDP, NDRG3, NDUFB1, NDUFB3, NDUFC2, NECTIN3, NEDD4, NEK3, NEK4, NELL2, NF2, NFATC2, NFATC3, NFE2L1, NFIB, NFKBIB, NFRKB, NHERF1, NIPAL2, NIPAL3, NIPSNAP1, NIPSNAP3A, NIPSNAP3B, NKG7, NKX2-8, NKX6-1, NLRC3, NLRC4, NLRP2, NMD3, NMT1, NMUR1, NOB1, NOL3, NOL4, NOP10, NOP2, NOS1, NOS3, NOSIP, NOTCH3, NPB, NPBWR1, NPC1, NPIPB15, NPIPB7, NPRL2, NPRL3, NPTN, NPTX1, NR1D1, NR2C2AP, NR4A1, NRDE2, NRIP1, NT5C1B, NTN5, NTSR1, NUB1, NUCB1, NUCLEOLIN, NUDT16, NUDT4, NUP210, NUP50, NUPR1, NUS1, NXNL1, NXPE2, NXPE3, OAF, OCRL, ODAD3, OGFOD3, OLAH, OLFM4, OLR1, OPRM1, OPTN, OR10G8, OR10H2, ORAI1, ORAI2, ORM1, ORM2, ORMDL3, OSBPL11, OSBPL1A, OSBPL5, OSBPL6, OTUD1, OTUD3, OTUD6A, OTULINL, OTX1, OVCA2, OXR1, OXT, P2RY14, P3H2, PADI4, PAFAH2, PAK1IP1, PAK6, PALLD, PAPOLA, PAPSS1, PAPSS2, PAQR3, PARVB, PAWR, PAX4, PCBP1, PCDHB9, PCDHGA7, PCMT1, PCOLCE, PCOLCE2, PCSK7, PCSK9, PCYT2, PDCD6IP, PDE4C, PDE6H, PDE8B, PDGFD, PDGFRB, PDK4, PDRG1, PDS5B, PDZD8, PELI2, PELP1, PER2, PES1, PEX13, PEX14, PEX16, PEX6, PFDN5, PFKFB2, PGA3, PGK1, PGLYRP1, PGM2L1, PGP, PHACTR4, PHC1, PHF11, PHF12, PHF23, PHF3, PHKA1, PHRF1, PI4K2A, PIGA, PIGK, PIGO, PIGT, PIGV, PIGY, PIK3R3, PIK3R5, PIM1, PIP4K2B, PIP5K1C, PITRM1, PIWIL4, PJA2, PKD1, PKHD1L1, PLA2G12B, PLA2G4A, PLAAT3, PLAAT4, PLAG1, PLBD1, PLCG1, PLCH2, PLD1, PLEK, PLEKHA1, PLEKHA2, PLEKHB1, PLEKHF1, PLEKHF2, PLEKHH3, PLEKHS1, PLG, PLIN1, PLLP, PLP2, PLPP3, PLSCR3, PMM2, PNPLA8, PODN, POF1B, POLD3, POLE4, POLG, POLR2A, POM121, POMGNT2, POU5F1, PPARA, PPARG, PPARGC1B, PPIP5K2, PPM1F, PPP1CA, PPP1CB, PPP1R16B, PPP1R17, PPP1R21, PPP2CB, PPP2R1A, PPP2R1B, PPP2R2B, PPP2R2D, PPP2R5A, PPP2R5C, PPP3CA, PPP4R1, PPP6R1, PPP6R2, PPT1, PRAP1, PRCP, PRDM1, PRDM11, PRDX5, PRELID1, PRELID2, PREPL, PRF1, PRKAR1A, PRKCA, PRKCE, PRKCH, PRKCQ, PRKCSH, PRKX, PRL, PRNP, PRPF19, PRPF3, PRR11, PRR29, PRR3, PRRC1, PRRC2A, PRRC2B, PRRG3, PRRT1, PRRX1, PRSS23, PRSS8, PRTN3, PRX, PRXL2C, PSEN2, PSMB10, PSMD10, PSMD3, PSME1, PTBP2, PTEN, PTGDR, PTGDR2, PTGDS, PTP4A1, PTPN4, PTPN7, PTPRA, PTPRO, PTPRU, PTX3, PURG, PUS7, PVRIG, PXN, PXT1, PYCR1, PYCR2, PYGL, PYHIN1, PYROXD1, PYROXD2, PZP, QKI, QRICH1, RAB10, RAB11FIP5, RAB13, RAB15, RAB29, RAB2A, RAB31, RAB35, RAB39B, RAB3IP, RAB42, RAB43, RAB6A, RAB9B, RABAC1, RABGAP1L, RAC1, RAC2, RAD23B, RAD54L2, RAD9A, RALA, RALGDS, RANBP3, RAP2C, RAPGEF1, RAPGEF2, RAPGEF6, RAPH1, RASA1, RASAL3, RASGRP1, RASL12, RASSF5, RAX2, RBBP6, RBM10, RBM14, RBM33, RBM47, RBP4, RBP7, RBPJ, RBX1, RC3H2, RCC1L, RCE1, RCOR1, REEP3, RELA, RELL1, RESF1, RETN, RETREG3, RETSAT, REXO1, REXO4, RFK, RFTN1, RGL4, RGS2, RGS3, RGS9, RHBDD2, RHEB, RHEX, RHOA, RHOB, RHOF, RHOQ, RHPN2, RIC1, RIC8A, RIMS3, RIN2, RING1, RIOX2, RIT1, RMC1, RMDN3, RNASE1, RNASE2, RNASE3, RNASE6, RNF10, RNF113A, RNF141, RNF144B, RNF150, RNF167, RNF170, RNF2, RNF20, RNF213, RNF31, RNF4, RNF5, RNF7, RNPS1, ROR1, RORA, RPF1, RPL10, RPL11, RPL17, RPL23, RPL26, RPL32, RPL34, RPL35, RPL35A, RPL37A, RPL39, RPL41, RPL8, RPL9, RPRD1A, RPRD2, RPS10, RPS11, RPS13, RPS14, RPS15A, RPS17, RPS19, RPS25, RPS27, RPS27L, RPS3A, RPS6KA5, RPS6KB1, RPS9, RRAGD, RREB1, RRM2B, RRP8, RSPH1, RSPO3, RTF1, RTL10, RTN3, RTN4R, RTP1, RUFY3, RUNX2, RUNX3, RXRB, RYBP, S100A12, S100A8, S100A9, S100P, S1PR5, SAA4, SACK1A, SAFB, SAFB2, SAMD3, SAMTOR, SAP130, SAP30, SARM1, SART1, SART3, SASH1, SASH3, SC5D, SCAF1, SCAF4, SCAMP3, SCAND3, SCCPDH, SCIMP, SCML4, SCN3A, SCOC, SCPEP1, SCRIB, SDC1, SDHA, SDHD, SEC14L1, SEC14L4, SEC16A, SEC22B, SEC23A, SEC62, SEL1L, SELENOK, SELENOT, SEPTIN10, SEPTIN6, SEPTIN7, SERBP1, SERF1B, SERINC5, SERPINB10, SERPINB2, SERPINB8, SETD1A, SETD2, SETD4, SETD5, SETD7, SEZ6L2, SF3A1, SF3B1, SFPQ, SFRP1, SGCE, SGF29, SGK1, SGK3, SGMS1, SGMS2, SGTB, SH2B1, SH2D1B, SH2D2A, SH3BGR, SH3GL1, SH3GLB2, SH3RF1, SHC1, SHD, SHFL, SHLD2, SHOX, SHPRH, SHROOM1, SHTN1, SIAH1, SIDT1, SIGIRR, SIGLEC11, SIMC1, SIRPD, SKAP1, SKIC2, SLC10A1, SLC11A1, SLC12A2, SLC12A7, SLC16A14, SLC16A6, SLC1A3, SLC1A7, SLC20A1, SLC22A15, SLC24A1, SLC24A4, SLC25A22, SLC25A23, SLC25A24, SLC25A38, SLC26A1, SLC27A4, SLC2A1, SLC2A5, SLC2A9, SLC30A1, SLC30A2, SLC35A1, SLC35B2, SLC35B3, SLC35E3, SLC35F5, SLC35G5, SLC35H1, SLC36A4, SLC37A3, SLC38A2, SLC38A5, SLC38A6, SLC39A11, SLC41A3, SLC44A1, SLC46A3, SLC49A4, SLC4A3, SLC4A4, SLC4A8, SLC52A1, SLC52A3, SLC6A6, SLC7A14, SLC7A6OS, SLC7A7, SLC8A1, SLC9B1, SLC9D1, SLCO2B1, SLITRK4, SLMAP, SLPI, SLX4, SMAD1, SMAD3, SMAD4, SMARCA4, SMARCAL1, SMARCC2, SMARCD1, SMG6, SMG9, SMPD4, SMPDL3A, SMPDL3B, SMU1, SMUG1, SMURF2, SMYD2, SNAI3, SNAPC4, SNIP1, SNRK, SNRNP200, SNRNP40, SNTA1, SNURF, SNX19, SNX2, SNX21, SOCS6, SORBS1, SORCS2, SOWAHC, SOX13, SOX4, SP2, SP3, SPAG4, SPAG8, SPAG9, SPAST, SPATA6, SPDYA, SPG7, SPINK2, SPMIP2, SPMIP8, SPN, SPOCD1, SPOCK1, SPON1, SPON2, SPOPL, SPOUT1, SPP1, SPRED1, SPRYD3, SPTAN1, SPTSSA, SRCAP, SREBF1, SRF, SRGN, SRRM2, SRRT, SS18L1, SSBP3, SSBP4, SSR4, SSTR2, ST13, ST14, ST6GALNAC3, ST8SIA1, ST8SIA2, STAB1, STAG3, STARD3, STAT4, STAT5A, STAT5B, STBD1, STEEP1, STH, STK10, STK17B, STK24, STRIP2, STX12, SUGP1, SUGP2, SULT1B1, SUMF2, SUMO2, SUN1, SUN2, SUPT4H1, SUPT5H, SYCP2L, SYMPK, SYNE2, SYNGR2, SYNRG, SYT9, SYTL2, SYVN1, TACSTD2, TAF13, TAF1C, TAF6, TAF9B, TAFA2, TANC2, TANGO2, TAOK2, TAOK3, TAP1, TAPBPL, TARP, TATDN2, TBC1D10C, TBC1D12, TBC1D31, TBC1D3B, TBC1D8B, TBC1D9, TBCC, TBL1XR1, TBL3, TBP, TBX15, TBX19, TBX21, TBXAS1, TCAP, TCEAL1, TCF12, TCF25, TCN1, TCN2, TCOF1, TCTA, TDRD9, TDRKH, TEF, TERF1, TERF2, TES, TEX261, TFDP2, TFF1, TFF3, TGFB3, TGFBR3, TGFBRAP1, THAP1, THAP3, THAP5, THAP8, THEM6, THOC5, THRSP, THUMPD1, TIMM17B, TIMM29, TIMM8B, TIMM9, TIMP1, TLE1, TLE5, TLL1, TMED5, TMEM109, TMEM115, TMEM131L, TMEM147, TMEM14C, TMEM167A, TMEM179B, TMEM187, TMEM205, TMEM216, TMEM222, TMEM243, TMEM245, TMEM258, TMEM38A, TMEM38B, TMEM45A, TMEM50B, TMEM67, TMEM68, TMEM71, TMOD4, TNFRSF14, TNFRSF25, TNIK, TNIP2, TNRC6C, TOP3B, TOR3A, TP53, TP53I3, TPCN2, TPM3, TPMT, TPST1, TPT1, TRA, TRA2A, TRAF1, TRAF2, TRAF3IP3, TRAF6, TRAPPC13, TRAPPC2, TRARG1, TREM2, TRIB1, TRIB2, TRIB3, TRIM10, TRIM11, TRIM23, TRIM26, TRIM27, TRIM28, TRIM29, TRIM32, TRIM50, TRIM62, TRIM68, TRIM7, TRIML2, TRIQK, TRMT2A, TRMT44, TRMU, TRNP1, TRPC3, TRPC4AP, TRPS1, TRPV2, TSC22D2, TSEN54, TSHZ1, TSNAX, TSPO, TSPOAP1, TSR2, TST, TTBK2, TTC16, TTC23, TTC32, TTC33, TTC38, TTC39C, TUBGCP3, TULP2, TULP3, TUT1, TWIST2, TXNDC5, TXNL1, TXNRD2, U2AF1, UBAP2L, UBASH3A, UBB, UBE2K, UBE2W, UBFD1, UBL3, UBL5, UBOX5, UBR3, UBXN1, UCK1, UCP3, UGCG, UGGT2, UGT2B4, ULK3, UNC45A, UNC93A, UNK, UPF2, UQCR11, UQCRC2, UQCRQ, USP19, USP21, USP36, USP46, USP5, VAMP2, VANGL1, VAPA, VCAN, VCF1, VEGFA, VEGFB, VIM, VIT, VKORC1, VMA21, VMAC, VMO1, VMP1, VPS11, VPS13D, VPS35L, VPS52, VPS72, VRK3, VSIG4, VWA3B, WASF2, WASHC4, WDR1, WDR25, WDR47, WDR6, WDTC1, WFDC1, WFDC10B, WHAMM, WIPF1, WIPF2, WIPI1, WNT2B, WNT8B, WNT9B, WWC2, XAB2, XBP1, XCL1, XCL2, XYLT2, YARS1, YIPF4, YTHDC1, YWHAB, YWHAG, YWHAH, YY1AP1, ZAP70, ZBED5, ZBTB21, ZBTB35, ZBTB47, ZBTB8A, ZBTB9, ZC2HC1A, ZC3H11A, ZC3H4, ZC3HAV1, ZC3HAV1L, ZC4H2, ZCCHC13, ZDHHC13, ZDHHC17, ZDHHC20, ZDHHC24, ZDHHC9, ZEB2, ZFAND4, ZFAND5, ZFP69, ZFPM2, ZFYVE19, ZFYVE28, ZKSCAN1, ZMAT5, ZMIZ2, ZMYM3, ZMYM5, ZMYM6, ZMYND12, ZNF107, ZNF121, ZNF132, ZNF174, ZNF18, ZNF212, ZNF217, ZNF22, ZNF276, ZNF284, ZNF30, ZNF346, ZNF362, ZNF384, ZNF408, ZNF414, ZNF428, ZNF440, ZNF446, ZNF48, ZNF493, ZNF500, ZNF556, ZNF557, ZNF563, ZNF575, ZNF608, ZNF627, ZNF644, ZNF653, ZNF668, ZNF672, ZNF683, ZNF697, ZNF74, ZNF747, ZNF76, ZNF771, ZNF775, ZNF777, ZNF8, ZNG1B, ZP3, ZRANB1, ZRSR2
Column: pone.0011671.s003.xls-figure-Unnamed_2
Caption: at FDR10 included 2959 genes differentially expressed between DF, DHF and DSS patients groups (**Table S2**)  List of the 3515 clones corresponding to the 2959 genes differentially expressed between DF, DHF and DSS patients, identified using the multi-way ANOVA at a false discovery rate of 10. Clones corresponding to the 2959 genes are listed according to their association to DSS, the first one being the gene of which expression level variance is the most influenced by the clinical phenotype. HUGO gene names are indicated. The variation is the one related to the DSS group relatively to DF and DHF. ANOVA, analysis of variance; DF, dengue fever; DHF, dengue hemorrhagic fever; DSS, dengue shock syndrome; NA, not available. a percentage of variance associated to disease phenotype.(0.90 MB XLS)  Click here for additional data file

Paper: PMC2907396
